Paper: PMC6739105 (part 14 of 20)
Gene lists read by software from the paper's tables and supplementary files (Rummagene). Names were converted to human gene symbols, whatever the organism studied; row order is not kept.

Column: aau4139_Table_S1.xlsx-Sheet1-Gene
Caption: Table S1
Genes (1464): ABL1, ADAMTS17, ADAMTS19, ADAR, ADNP, ADNP2, AEBP1, AEBP2, AFF1, AFF2, AFF3, AFF4, AHCTF1, AHDC1, AHR, AIP, AKAP8, AKAP8L, AKNA, ANAPC2, ANKZF1, APBB1, APC, APEX1, APTX, AR, ARHGAP35, ARID1A, ARID1B, ARID2, ARID4A, ARID4B, ARID5A, ARID5B, ARNT, ARNT2, ARX, ASCL1, ASH1L, ASH2L, ASXL1, ATF1, ATF2, ATF3, ATF4, ATF6, ATF6B, ATF7, ATM, ATMIN, ATOH7, ATOH8, ATRX, ATXN7, BACH1, BACH2, BARD1, BAZ2A, BAZ2B, BBX, BCL11A, BCL11B, BCL6, BCL6B, BCLAF1, BDP1, BHLHE22, BHLHE40, BHLHE41, BIN1, BMAL1, BMAL2, BMP2, BNC2, BOLA1, BOLA3, BPNT1, BPTF, BRCA1, BRD7, BRD9, BRIP1, BRPF1, BTAF1, BTF3, BTG2, CAMTA1, CAMTA2, CARHSP1, CASP8AP2, CBFA2T3, CBFB, CBLL1, CBX6, CBX7, CBX8, CD36, CDC5L, CEBPB, CEBPD, CEBPG, CEBPZ, CENPB, CENPT, CERS6, CHAMP1, CHD1, CHD2, CHD4, CHD6, CHD7, CHD8, CHD9, CHRAC1, CIC, CIITA, CITED2, CIZ1, CLOCK, CNBP, CNOT4, CNOT7, CNOT8, COP1, COPS2, COPS3, COPS4, COPS5, CPSF4, CREB1, CREB3, CREB3L2, CREB5, CREBBP, CREBL2, CREBZF, CREM, CRTC1, CSDC2, CSDE1, CSRNP1, CSRNP2, CSRNP3, CTBP1, CTCF, CTNNB1, CTNNBIP1, CUL1, CUL2, CUL3, CUL4A, CUL4B, CUL5, CUX1, CUX2, CXXC1, DACH2, DBP, DBX2, DDB2, DDIT3, DEAF1, DEK, DEPDC5, DHX34, DHX57, DLX1, DMAP1, DMRTA1, DMTF1, DNAAF9, DNAJC1, DNAJC2, DNAJC21, DNMT1, DNMT3A, DOT1L, DPF1, DPF2, DPF3, DR1, DRAP1, DRGX, DSP, DUS3L, DUSP12, DVL1, DVL3, DZIP1, E2F1, E2F3, E2F5, E2F6, E4F1, EAPP, EBF1, EBF3, EBF4, ECD, EDF1, EEA1, EGR1, EGR2, EGR3, EGR4, EHF, EHMT2, EIF2AK2, EIF3K, ELF1, ELF2, ELK1, ELK3, ELK4, EMX1, ENO1, EP300, EP400, EPAS1, ERCC2, ERF, ERG, ESR1, ESR2, ESRRA, ESRRG, ETS1, ETS2, ETV1, ETV3, ETV5, ETV6, EWSR1, EXOC2, EZH1, EZH2, FAM171B, FARSA, FARSB, FBN1, FBXO41, FEZF2, FGD1, FHL2, FIZ1, FLI1, FMNL2, FOS, FOSB, FOSL2, FOXC1, FOXF2, FOXG1, FOXJ1, FOXJ2, FOXJ3, FOXK1, FOXK2, FOXN2, FOXN3, FOXO1, FOXO3, FOXO4, FOXP1, FOXP2, FOXP4, FOXQ1, FUBP1, FUBP3, FUS, GABPA, GABPB1, GABPB2, GATAD1, GATAD2B, GLI3, GLI4, GLIS1, GLIS2, GLIS3, GMEB1, GMEB2, GON4L, GPATCH8, GPR155, GPRASP3, GRHL1, GTF2B, GTF2E2, GTF2F1, GTF2F2, GTF2H2, GTF2IRD2, GTF2IRD2B, GTF3A, GZF1, H1-0, H1-1, H1-10, H1-2, H1-3, H1-4, HAX1, HBP1, HCFC1, HDAC1, HDAC11, HDAC2, HDAC3, HDAC4, HDAC5, HDAC9, HDGF, HDX, HELZ, HES1, HES4, HES5, HES6, HEXIM1, HEY1, HHEX, HIC1, HIC2, HIF1A, HIF3A, HINFP, HIPK2, HIRA, HIVEP1, HIVEP2, HIVEP3, HLF, HLTF, HMBOX1, HMG20A, HMG20B, HMGA1, HMGB1, HMGB2, HMGB3, HMGN1, HMGN3, HMGXB3, HMGXB4, HNRNPD, HOPX, HP1BP3, HR, HSF1, HSF2, HSF4, HTATIP2, ID1, ID2, ID3, ID4, IFI16, IKZF1, IKZF2, IKZF4, IKZF5, ILF2, ILF3, INF2, ING1, ING2, ING4, INSM2, IRF1, IRF2, IRF3, IRF5, IRF6, IRF7, IRF8, IRF9, JARID2, JAZF1, JDP2, JRKL, JUN, JUNB, JUND, KAT2B, KAT5, KAT6A, KAT6B, KAT7, KAT8, KCMF1, KCNIP3, KDM2A, KDM4B, KDM4C, KDM5A, KDM5B, KDM5C, KDM5D, KHDRBS1, KHSRP, KIAA1549, KIN, KLF10, KLF11, KLF12, KLF13, KLF15, KLF16, KLF2, KLF3, KLF4, KLF5, KLF6, KLF7, KLF8, KLF9, KNTC1, KRABD5, L3MBTL1, L3MBTL2, L3MBTL3, L3MBTL4, LARP1, LARP4, LARP6, LARP7, LCOR, LCORL, LDB1, LEF1, LGR4, LHX2, LHX4, LHX6, LIMD1, LIN28B, LMO2, LMO3, LMO4, LRRFIP1, LRRFIP2, LYAR, LYL1, MACF1, MAF, MAF1, MAFB, MAFF, MAFG, MAFK, MAML1, MATR3, MAX, MAZ, MBD1, MBD2, MBD3, MBD4, MBD5, MBD6, MBNL1, MBNL2, MBNL3, MCM2, MCM4, MCM6, MDM4, MECOM, MECP2, MED1, MED15, MED23, MEF2A, MEF2C, MEF2D, MEIS1, MEIS2, MEIS3, MESP1, MET, MGA, MGMT, MIER1, MIER3, MINK1, MIS18BP1, MITF, MKRN1, MKRN2, MKRN3, MKX, MLLT1, MLLT10, MLLT11, MLLT3, MLX, MLXIPL, MNT, MRPL28, MRRF, MRTFA, MSC, MSX1, MTA1, MTA2, MTA3, MTF2, MXD1, MXD4, MXI1, MYBBP1A, MYBL1, MYC, MYCN, MYNN, MYSM1, MYT1, MYT1L, MZF1, NAB1, NAB2, NCOA1, NCOA2, NCOA3, NCOA5, NCOA6, NCOA7, NCOR1, NCOR2, NELFB, NELFCD, NEUROD1, NEUROD2, NEUROD6, NF1, NFAT5, NFATC1, NFATC2, NFATC3, NFATC4, NFE2L1, NFE2L2, NFE2L3, NFIA, NFIB, NFIC, NFIL3, NFIX, NFKB1, NFKB2, NFKBIA, NFKBIB, NFKBID, NFKBIE, NFKBIL1, NFKBIZ, NFRKB, NFX1, NFXL1, NFYA, NFYB, NFYC, NKRF, NKX2-2, NKX3-1, NKX6-2, NOC3L, NONO, NOTCH3, NPAS1, NPAS2, NPAS3, NPM1, NR1D1, NR1D2, NR1H2, NR2C1, NR2C2, NR2E1, NR2F1, NR2F2, NR2F6, NR3C1, NR3C2, NR4A1, NR4A2, NR4A3, NR6A1, NRF1, NRIP1, NSD1, NSD2, NUFIP1, NUP42, NUPR1, OLIG1, OLIG2, ONECUT2, PA2G4, PARP1, PARP12, PATZ1, PAWR, PAX6, PAX7, PBRM1, PBX1, PBX2, PBX3, PCBP1, PCBP2, PCBP4, PCGF6, PCSK6, PDCD11, PDS5B, PEG3, PER1, PER2, PGR, PHB1, PHB2, PHF10, PHF20, PHF21A, PHF5A, PHTF1, PHTF2, PIAS1, PIAS2, PIAS3, PIAS4, PIR, PKNOX1, PKNOX2, PLAG1, PLAGL1, PLAGL2, PLEK, PLXNA1, PLXNA2, PLXNA3, PLXNA4, PLXNB1, PLXNB2, PLXNB3, PLXNC1, PLXND1, PMS1, POGK, POGZ, POLE3, POLE4, POLR1A, POLR2L, POU2F1, POU3F1, POU3F2, POU3F3, POU6F1, POU6F2, PPARA, PPARD, PPARG, PPARGC1A, PPP1R10, PRDM1, PRDM10, PRDM16, PRDM2, PRDM4, PRDM5, PRDM8, PREB, PRMT3, PROX1, PRR12, PRRX1, PSMD11, PSMD12, PSPC1, PTMA, PTTG1, PURA, PURB, PURG, RAPGEF3, RAPGEF4, RAPGEF5, RARA, RARB, RB1, RB1CC1, RBAK, RBBP7, RBL2, RBM10, RBM20, RBM22, RBM26, RBM27, RBM5, RBM6, RBMX, RBPJ, RC3H1, RC3H2, RCOR2, RCOR3, REL, RELA, RELL2, REPIN1, RERE, REST, RFX2, RFX3, RFX4, RFX5, RFX7, RFXANK, RGS11, RGS6, RGS7, RGS9, RIOK2, RLF, RNF114, RNF125, RNF138, RNF14, RORA, RORB, RPA2, RREB1, RUNX1, RUNX1T1, RUNX2, RUVBL1, RXRA, RXRB, RXRG, SALL1, SALL2, SALL3, SATB1, SATB2, SCAND1, SCAPER, SEC14L2, SEMA4A, SERTAD1, SETBP1, SETDB1, SETDB2, SF1, SF3A2, SF3A3, SFPQ, SHPRH, SIM2, SIN3A, SIRT1, SIRT2, SIX4, SKI, SKIL, SLC2A4RG, SLC30A9, SLC39A10, SLC4A10, SMAD1, SMAD2, SMAD3, SMAD4, SMAD5, SMAD6, SMAD7, SMAD9, SMARCA1, SMARCA2, SMARCA4, SMARCA5, SMARCAD1, SMARCB1, SMARCC1, SMARCC2, SMARCD1, SMARCD2, SMARCD3, SMARCE1, SMURF2, SNAI3, SNAPC4, SND1, SNIP1, SNW1, SOHLH1, SORBS2, SOX1, SOX10, SOX11, SOX12, SOX13, SOX2, SOX21, SOX4, SOX5, SOX6, SOX8, SOX9, SP1, SP100, SP110, SP2, SP3, SP4, SP9, SPEN, SPI1, SRCAP, SREBF1, SREBF2, SRF, SRSF1, SSB, SSH1, SSH2, SSRP1, ST18, STAT1, STAT2, STAT3, STAT4, STAT5B, STAT6, SUGP1, SUPT3H, SUZ12, TADA2B, TAF1, TAF12, TAF4, TAF5, TAL1, TAX1BP1, TAX1BP3, TBL1X, TBPL1, TBR1, TBX18, TBX2, TBX3, TCEAL1, TCEAL8, TCF12, TCF20, TCF25, TCF3, TCF4, TCF7, TCF7L2, TCFL5, TEAD1, TEF, TERF1, TERF2, TERF2IP, TET1, TET2, TET3, TFAM, TFAP4, TFB2M, TFCP2, TFCP2L1, TFDP1, TFDP2, TFE3, TGIF1, THAP1, THAP10, THAP11, THAP2, THAP3, THAP4, THAP5, THAP7, THAP8, THAP9, THRA, THRB, TIAL1, TIGD2, TIGD5, TIGD6, TIGD7, TIPARP, TLE5, TNFAIP3, TOB1, TOE1, TONSL, TOPORS, TOX, TOX2, TOX3, TOX4, TP53, TP53BP1, TRAFD1, TRERF1, TRIM16, TRIM23, TRIM24, TRIM28, TRIM3, TRIM32, TRMT1, TRPS1, TRRAP, TSC22D1, TSC22D2, TSC22D3, TSC22D4, TSG101, TSHZ1, TSHZ2, TSHZ3, TTF1, TTF2, TUB, TUT1, TUT4, TUT7, TWIST1, U2AF1, UBE2K, UBP1, UBR4, UBTF, UNKL, URI1, USF1, USF2, USP39, VAX1, VEZF1, VHL, VPS72, WDHD1, WIZ, WWP1, WWTR1, XBP1, XPA, XPC, XRCC5, XRCC6, YBX1, YEATS2, YEATS4, YOD1, YY1, ZBED1, ZBED3, ZBED4, ZBED5, ZBTB1, ZBTB10, ZBTB11, ZBTB14, ZBTB16, ZBTB17, ZBTB2, ZBTB20, ZBTB22, ZBTB24, ZBTB25, ZBTB3, ZBTB33, ZBTB34, ZBTB35, ZBTB37, ZBTB38, ZBTB39, ZBTB4, ZBTB40, ZBTB41, ZBTB43, ZBTB44, ZBTB45, ZBTB46, ZBTB47, ZBTB5, ZBTB6, ZBTB7A, ZBTB7B, ZBTB7C, ZBTB9, ZC3H11A, ZC3H13, ZC3H14, ZC3H15, ZC3H18, ZC3H3, ZC3H4, ZC3H6, ZC3H7A, ZC3H7B, ZC3H8, ZC3HAV1, ZDHHC11, ZEB1, ZEB2, ZFAT, ZFHX2, ZFHX3, ZFHX4, ZFP1, ZFP14, ZFP2, ZFP3, ZFP30, ZFP36, ZFP36L1, ZFP36L2, ZFP37, ZFP41, ZFP57, ZFP62, ZFP64, ZFP82, ZFP90, ZFP91, ZFPM2, ZFR, ZFX, ZFY, ZFYVE26, ZGPAT, ZHX1, ZHX2, ZHX3, ZIC1, ZIC2, ZIC4, ZIK1, ZIM2, ZKSCAN1, ZKSCAN2, ZKSCAN4, ZKSCAN5, ZMAT1, ZMAT2, ZMAT3, ZMAT4, ZMAT5, ZMYND11, ZNF10, ZNF100, ZNF101, ZNF107, ZNF117, ZNF12, ZNF121, ZNF124, ZNF132, ZNF134, ZNF135, ZNF136, ZNF138, ZNF14, ZNF140, ZNF141, ZNF142, ZNF143, ZNF146, ZNF148, ZNF155, ZNF157, ZNF16, ZNF160, ZNF165, ZNF17, ZNF174, ZNF175, ZNF177, ZNF18, ZNF180, ZNF181, ZNF182, ZNF184, ZNF189, ZNF19, ZNF195, ZNF197, ZNF200, ZNF202, ZNF205, ZNF207, ZNF208, ZNF211, ZNF212, ZNF213, ZNF215, ZNF217, ZNF219, ZNF22, ZNF221, ZNF222, ZNF223, ZNF225, ZNF226, ZNF227, ZNF23, ZNF230, ZNF233, ZNF234, ZNF235, ZNF236, ZNF24, ZNF248, ZNF25, ZNF250, ZNF253, ZNF254, ZNF256, ZNF257, ZNF26, ZNF260, ZNF263, ZNF264, ZNF267, ZNF268, ZNF273, ZNF274, ZNF275, ZNF276, ZNF277, ZNF28, ZNF280C, ZNF280D, ZNF281, ZNF282, ZNF283, ZNF284, ZNF285, ZNF286A, ZNF287, ZNF292, ZNF3, ZNF30, ZNF300, ZNF302, ZNF304, ZNF316, ZNF317, ZNF318, ZNF319, ZNF32, ZNF320, ZNF322, ZNF324, ZNF326, ZNF329, ZNF331, ZNF333, ZNF334, ZNF335, ZNF33A, ZNF33B, ZNF343, ZNF345, ZNF347, ZNF35, ZNF350, ZNF354A, ZNF354B, ZNF354C, ZNF358, ZNF362, ZNF365, ZNF366, ZNF367, ZNF37A, ZNF382, ZNF383, ZNF384, ZNF385A, ZNF385B, ZNF385D, ZNF391, ZNF394, ZNF395, ZNF396, ZNF397, ZNF398, ZNF404, ZNF407, ZNF41, ZNF415, ZNF416, ZNF417, ZNF418, ZNF419, ZNF420, ZNF423, ZNF426, ZNF428, ZNF429, ZNF43, ZNF430, ZNF431, ZNF432, ZNF433, ZNF436, ZNF439, ZNF44, ZNF440, ZNF441, ZNF442, ZNF443, ZNF444, ZNF445, ZNF446, ZNF449, ZNF45, ZNF451, ZNF454, ZNF460, ZNF461, ZNF462, ZNF468, ZNF469, ZNF470, ZNF471, ZNF473, ZNF48, ZNF480, ZNF483, ZNF484, ZNF485, ZNF486, ZNF487, ZNF490, ZNF491, ZNF492, ZNF493, ZNF501, ZNF502, ZNF503, ZNF506, ZNF507, ZNF510, ZNF511, ZNF512, ZNF512B, ZNF513, ZNF516, ZNF517, ZNF518A, ZNF518B, ZNF519, ZNF521, ZNF525, ZNF527, ZNF528, ZNF529, ZNF530, ZNF532, ZNF536, ZNF540, ZNF543, ZNF544, ZNF546, ZNF547, ZNF548, ZNF549, ZNF550, ZNF552, ZNF555, ZNF557, ZNF558, ZNF559, ZNF561, ZNF562, ZNF565, ZNF566, ZNF567, ZNF568, ZNF569, ZNF57, ZNF570, ZNF571, ZNF572, ZNF573, ZNF576, ZNF577, ZNF578, ZNF579, ZNF580, ZNF582, ZNF583, ZNF584, ZNF585A, ZNF585B, ZNF587, ZNF589, ZNF592, ZNF594, ZNF596, ZNF597, ZNF598, ZNF599, ZNF605, ZNF606, ZNF607, ZNF608, ZNF609, ZNF611, ZNF613, ZNF614, ZNF615, ZNF616, ZNF618, ZNF619, ZNF620, ZNF622, ZNF623, ZNF624, ZNF626, ZNF627, ZNF629, ZNF638, ZNF639, ZNF641, ZNF644, ZNF646, ZNF649, ZNF652, ZNF654, ZNF655, ZNF660, ZNF662, ZNF664, ZNF665, ZNF667, ZNF669, ZNF671, ZNF672, ZNF674, ZNF675, ZNF676, ZNF678, ZNF680, ZNF681, ZNF682, ZNF684, ZNF687, ZNF688, ZNF689, ZNF69, ZNF692, ZNF696, ZNF697, ZNF699, ZNF7, ZNF700, ZNF701, ZNF703, ZNF704, ZNF706, ZNF708, ZNF71, ZNF710, ZNF711, ZNF717, ZNF718, ZNF721, ZNF727, ZNF730, ZNF732, ZNF737, ZNF738, ZNF74, ZNF740, ZNF746, ZNF747, ZNF749, ZNF75A, ZNF75D, ZNF76, ZNF761, ZNF765, ZNF766, ZNF768, ZNF770, ZNF771, ZNF772, ZNF773, ZNF774, ZNF776, ZNF777, ZNF778, ZNF780A, ZNF780B, ZNF782, ZNF786, ZNF787, ZNF789, ZNF790, ZNF791, ZNF792, ZNF793, ZNF799, ZNF800, ZNF804A, ZNF804B, ZNF805, ZNF808, ZNF81, ZNF813, ZNF814, ZNF816, ZNF821, ZNF823, ZNF827, ZNF829, ZNF83, ZNF830, ZNF831, ZNF835, ZNF836, ZNF839, ZNF84, ZNF841, ZNF844, ZNF845, ZNF846, ZNF85, ZNF853, ZNF875, ZNF879, ZNF880, ZNF91, ZNF92, ZNF93, ZNF98, ZNFX1, ZRSR2, ZSCAN12, ZSCAN18, ZSCAN2, ZSCAN20, ZSCAN23, ZSCAN29, ZSCAN30, ZUP1, ZXDA, ZXDB, ZXDC, ZZZ3

Column: aau4139_Table_S1.xlsx-Sheet1-HUB
Caption: Table S1
Genes (1463): ABL1, ADAMTS17, ADAMTS19, ADAR, ADNP, ADNP2, AEBP1, AEBP2, AFF1, AFF2, AFF3, AFF4, AHCTF1, AHDC1, AHR, AIP, AKAP8, AKAP8L, AKNA, ANAPC2, ANKZF1, APBB1, APC, APEX1, APTX, AR, ARHGAP35, ARID1A, ARID1B, ARID2, ARID4A, ARID4B, ARID5A, ARID5B, ARNT, ARNT2, ARX, ASCL1, ASH1L, ASH2L, ASXL1, ATF1, ATF2, ATF3, ATF4, ATF6, ATF6B, ATF7, ATM, ATMIN, ATOH7, ATOH8, ATRX, ATXN7, BACH1, BACH2, BARD1, BAZ2A, BAZ2B, BBX, BCL11A, BCL11B, BCL6, BCL6B, BCLAF1, BDP1, BHLHE22, BHLHE40, BHLHE41, BIN1, BMAL1, BMAL2, BMP2, BNC2, BOLA1, BOLA3, BPNT1, BPTF, BRCA1, BRD7, BRD9, BRIP1, BRPF1, BTAF1, BTF3, BTG2, CAMTA1, CAMTA2, CARHSP1, CASP8AP2, CBFA2T3, CBFB, CBLL1, CBX6, CBX7, CBX8, CD36, CDC5L, CEBPB, CEBPD, CEBPG, CEBPZ, CENPB, CENPT, CERS6, CHAMP1, CHD1, CHD2, CHD4, CHD6, CHD7, CHD8, CHD9, CHRAC1, CIC, CIITA, CITED2, CIZ1, CLOCK, CNBP, CNOT4, CNOT7, CNOT8, COP1, COPS2, COPS3, COPS4, COPS5, CPSF4, CREB1, CREB3, CREB3L2, CREB5, CREBBP, CREBL2, CREBZF, CREM, CRTC1, CSDC2, CSDE1, CSRNP1, CSRNP2, CSRNP3, CTBP1, CTCF, CTNNB1, CTNNBIP1, CUL1, CUL2, CUL3, CUL4A, CUL4B, CUL5, CUX1, CUX2, CXXC1, DACH2, DBP, DBX2, DDB2, DDIT3, DEAF1, DEK, DEPDC5, DHX34, DHX57, DLX1, DMAP1, DMRTA1, DMTF1, DNAAF9, DNAJC1, DNAJC2, DNAJC21, DNMT1, DNMT3A, DOT1L, DPF1, DPF2, DPF3, DR1, DRAP1, DRGX, DSP, DUS3L, DUSP12, DVL1, DVL3, DZIP1, E2F1, E2F3, E2F5, E2F6, E4F1, EAPP, EBF1, EBF3, EBF4, ECD, EDF1, EEA1, EGR1, EGR2, EGR3, EGR4, EHF, EHMT2, EIF2AK2, EIF3K, ELF1, ELF2, ELK1, ELK3, ELK4, EMX1, ENO1, EP300, EP400, EPAS1, ERCC2, ERF, ERG, ESR1, ESR2, ESRRA, ESRRG, ETS1, ETS2, ETV1, ETV3, ETV5, ETV6, EWSR1, EXOC2, EZH1, EZH2, FAM171B, FARSA, FARSB, FBN1, FBXO41, FEZF2, FGD1, FHL2, FIZ1, FLI1, FMNL2, FOS, FOSB, FOSL2, FOXC1, FOXF2, FOXG1, FOXJ1, FOXJ2, FOXJ3, FOXK1, FOXK2, FOXN2, FOXN3, FOXO1, FOXO3, FOXO4, FOXP1, FOXP2, FOXP4, FOXQ1, FUBP1, FUBP3, FUS, GABPA, GABPB1, GABPB2, GATAD1, GATAD2B, GLI3, GLI4, GLIS1, GLIS2, GLIS3, GMEB1, GMEB2, GON4L, GPATCH8, GPR155, GPRASP3, GRHL1, GTF2B, GTF2E2, GTF2F1, GTF2F2, GTF2H2, GTF2IRD2, GTF2IRD2B, GTF3A, GZF1, H1-0, H1-1, H1-10, H1-2, H1-3, H1-4, HAX1, HBP1, HCFC1, HDAC1, HDAC11, HDAC2, HDAC3, HDAC4, HDAC5, HDAC9, HDGF, HDX, HELZ, HES1, HES4, HES5, HES6, HEXIM1, HEY1, HHEX, HIC1, HIC2, HIF1A, HIF3A, HINFP, HIPK2, HIRA, HIVEP1, HIVEP2, HIVEP3, HLF, HLTF, HMBOX1, HMG20A, HMG20B, HMGA1, HMGB1, HMGB2, HMGB3, HMGN1, HMGN3, HMGXB3, HMGXB4, HNRNPD, HOPX, HP1BP3, HR, HSF1, HSF2, HSF4, HTATIP2, ID1, ID2, ID3, ID4, IFI16, IKZF1, IKZF2, IKZF4, IKZF5, ILF2, ILF3, INF2, ING1, ING2, ING4, INSM2, IRF1, IRF2, IRF3, IRF5, IRF6, IRF7, IRF8, IRF9, JARID2, JAZF1, JDP2, JRKL, JUN, JUNB, JUND, KAT2B, KAT5, KAT6A, KAT6B, KAT7, KAT8, KCMF1, KCNIP3, KDM2A, KDM4B, KDM4C, KDM5A, KDM5B, KDM5C, KDM5D, KHDRBS1, KHSRP, KIAA1549, KIN, KLF10, KLF11, KLF12, KLF13, KLF15, KLF16, KLF2, KLF3, KLF4, KLF5, KLF6, KLF7, KLF8, KLF9, KNTC1, KRABD5, L3MBTL1, L3MBTL2, L3MBTL3, L3MBTL4, LARP1, LARP4, LARP6, LARP7, LCOR, LCORL, LDB1, LEF1, LGR4, LHX2, LHX4, LHX6, LIMD1, LIN28B, LMO2, LMO3, LMO4, LRRFIP1, LRRFIP2, LYAR, LYL1, MACF1, MAF, MAF1, MAFB, MAFF, MAFG, MAFK, MAML1, MATR3, MAX, MAZ, MBD1, MBD2, MBD3, MBD4, MBD5, MBD6, MBNL1, MBNL2, MBNL3, MCM2, MCM4, MCM6, MDM4, MECOM, MECP2, MED1, MED15, MED23, MEF2A, MEF2C, MEF2D, MEIS1, MEIS2, MEIS3, MESP1, MET, MGA, MGMT, MIER1, MIER3, MINK1, MIS18BP1, MITF, MKRN1, MKRN2, MKRN3, MKX, MLLT1, MLLT10, MLLT11, MLLT3, MLX, MLXIPL, MNT, MRPL28, MRRF, MRTFA, MSC, MSX1, MTA1, MTA2, MTA3, MTF2, MXD1, MXD4, MXI1, MYBBP1A, MYBL1, MYC, MYCN, MYNN, MYSM1, MYT1, MYT1L, MZF1, NAB1, NAB2, NCOA1, NCOA2, NCOA3, NCOA5, NCOA6, NCOA7, NCOR1, NCOR2, NELFB, NELFCD, NEUROD1, NEUROD2, NEUROD6, NF1, NFAT5, NFATC1, NFATC2, NFATC3, NFATC4, NFE2L1, NFE2L2, NFE2L3, NFIA, NFIB, NFIC, NFIL3, NFIX, NFKB1, NFKB2, NFKBIA, NFKBIB, NFKBID, NFKBIE, NFKBIL1, NFKBIZ, NFRKB, NFX1, NFXL1, NFYA, NFYB, NFYC, NKRF, NKX2-2, NKX3-1, NKX6-2, NOC3L, NONO, NOTCH3, NPAS1, NPAS2, NPAS3, NPM1, NR1D1, NR1D2, NR1H2, NR2C1, NR2C2, NR2E1, NR2F1, NR2F2, NR2F6, NR3C1, NR3C2, NR4A1, NR4A2, NR4A3, NR6A1, NRF1, NRIP1, NSD1, NSD2, NUFIP1, NUP42, NUPR1, OLIG1, OLIG2, ONECUT2, PA2G4, PARP1, PARP12, PATZ1, PAWR, PAX6, PAX7, PBRM1, PBX1, PBX2, PBX3, PCBP1, PCBP2, PCBP4, PCGF6, PCSK6, PDCD11, PDS5B, PEG3, PER1, PER2, PGR, PHB1, PHB2, PHF10, PHF20, PHF21A, PHF5A, PHTF1, PHTF2, PIAS1, PIAS2, PIAS3, PIAS4, PIR, PKNOX1, PKNOX2, PLAG1, PLAGL1, PLAGL2, PLEK, PLXNA1, PLXNA2, PLXNA3, PLXNA4, PLXNB1, PLXNB2, PLXNB3, PLXNC1, PLXND1, PMS1, POGK, POGZ, POLE3, POLE4, POLR1A, POLR2L, POU2F1, POU3F1, POU3F2, POU3F3, POU6F1, POU6F2, PPARA, PPARD, PPARG, PPARGC1A, PPP1R10, PRDM1, PRDM10, PRDM16, PRDM2, PRDM4, PRDM5, PRDM8, PREB, PRMT3, PROX1, PRR12, PRRX1, PSMD11, PSMD12, PSPC1, PTMA, PTTG1, PURA, PURB, PURG, RAPGEF3, RAPGEF4, RAPGEF5, RARA, RARB, RB1, RB1CC1, RBAK, RBBP7, RBL2, RBM10, RBM20, RBM22, RBM26, RBM27, RBM5, RBM6, RBMX, RBPJ, RC3H1, RC3H2, RCOR2, RCOR3, REL, RELA, RELL2, REPIN1, RERE, REST, RFX2, RFX3, RFX4, RFX5, RFX7, RFXANK, RGS11, RGS6, RGS7, RGS9, RIOK2, RLF, RNF114, RNF125, RNF138, RNF14, RORA, RORB, RPA2, RREB1, RUNX1, RUNX1T1, RUNX2, RUVBL1, RXRA, RXRB, RXRG, SALL1, SALL2, SALL3, SATB1, SATB2, SCAND1, SCAPER, SEC14L2, SEMA4A, SERTAD1, SETBP1, SETDB1, SETDB2, SF1, SF3A2, SF3A3, SFPQ, SHPRH, SIM2, SIN3A, SIRT1, SIRT2, SIX4, SKI, SKIL, SLC2A4RG, SLC30A9, SLC39A10, SLC4A10, SMAD1, SMAD2, SMAD3, SMAD4, SMAD5, SMAD6, SMAD7, SMAD9, SMARCA1, SMARCA2, SMARCA4, SMARCA5, SMARCAD1, SMARCB1, SMARCC1, SMARCC2, SMARCD1, SMARCD2, SMARCD3, SMARCE1, SMURF2, SNAI3, SNAPC4, SND1, SNIP1, SNW1, SOHLH1, SORBS2, SOX1, SOX10, SOX11, SOX12, SOX13, SOX2, SOX21, SOX4, SOX5, SOX6, SOX8, SOX9, SP1, SP100, SP110, SP2, SP3, SP4, SP9, SPEN, SPI1, SRCAP, SREBF1, SREBF2, SRF, SRSF1, SSB, SSH1, SSH2, SSRP1, ST18, STAT1, STAT2, STAT3, STAT4, STAT5B, STAT6, SUGP1, SUPT3H, SUZ12, TADA2B, TAF1, TAF12, TAF4, TAF5, TAL1, TAX1BP1, TAX1BP3, TBL1X, TBPL1, TBR1, TBX18, TBX2, TBX3, TCEAL1, TCEAL8, TCF12, TCF20, TCF25, TCF3, TCF4, TCF7, TCF7L2, TCFL5, TEAD1, TEF, TERF1, TERF2, TERF2IP, TET1, TET2, TET3, TFAM, TFAP4, TFB2M, TFCP2, TFCP2L1, TFDP1, TFDP2, TFE3, TGIF1, THAP1, THAP10, THAP11, THAP2, THAP3, THAP4, THAP5, THAP7, THAP8, THAP9, THRA, THRB, TIAL1, TIGD2, TIGD5, TIGD6, TIGD7, TIPARP, TLE5, TNFAIP3, TOB1, TOE1, TONSL, TOPORS, TOX, TOX2, TOX3, TOX4, TP53, TP53BP1, TRAFD1, TRERF1, TRIM16, TRIM23, TRIM24, TRIM28, TRIM3, TRIM32, TRMT1, TRPS1, TRRAP, TSC22D1, TSC22D2, TSC22D3, TSC22D4, TSG101, TSHZ1, TSHZ2, TSHZ3, TTF1, TTF2, TUB, TUT1, TUT4, TUT7, TWIST1, U2AF1, UBE2K, UBP1, UBR4, UBTF, UNKL, URI1, USF1, USF2, USP39, VAX1, VEZF1, VHL, VPS72, WDHD1, WIZ, WWP1, WWTR1, XBP1, XPA, XPC, XRCC5, XRCC6, YBX1, YEATS2, YEATS4, YOD1, YY1, ZBED1, ZBED3, ZBED4, ZBED5, ZBTB1, ZBTB10, ZBTB11, ZBTB14, ZBTB16, ZBTB17, ZBTB2, ZBTB20, ZBTB22, ZBTB24, ZBTB25, ZBTB3, ZBTB33, ZBTB34, ZBTB35, ZBTB37, ZBTB38, ZBTB39, ZBTB4, ZBTB40, ZBTB41, ZBTB43, ZBTB44, ZBTB45, ZBTB46, ZBTB47, ZBTB5, ZBTB6, ZBTB7A, ZBTB7B, ZBTB7C, ZBTB9, ZC3H11A, ZC3H13, ZC3H14, ZC3H15, ZC3H18, ZC3H3, ZC3H4, ZC3H6, ZC3H7A, ZC3H7B, ZC3H8, ZC3HAV1, ZDHHC11, ZEB1, ZEB2, ZFAT, ZFHX2, ZFHX3, ZFHX4, ZFP1, ZFP14, ZFP2, ZFP3, ZFP30, ZFP36, ZFP36L1, ZFP36L2, ZFP37, ZFP41, ZFP57, ZFP62, ZFP64, ZFP82, ZFP90, ZFP91, ZFPM2, ZFR, ZFX, ZFY, ZFYVE26, ZGPAT, ZHX1, ZHX2, ZHX3, ZIC1, ZIC2, ZIC4, ZIK1, ZIM2, ZKSCAN1, ZKSCAN2, ZKSCAN4, ZKSCAN5, ZMAT1, ZMAT2, ZMAT3, ZMAT4, ZMAT5, ZMYND11, ZNF10, ZNF100, ZNF101, ZNF107, ZNF12, ZNF121, ZNF124, ZNF132, ZNF134, ZNF135, ZNF136, ZNF138, ZNF14, ZNF140, ZNF141, ZNF142, ZNF143, ZNF146, ZNF148, ZNF155, ZNF157, ZNF16, ZNF160, ZNF165, ZNF17, ZNF174, ZNF175, ZNF177, ZNF18, ZNF180, ZNF181, ZNF182, ZNF184, ZNF189, ZNF19, ZNF195, ZNF197, ZNF200, ZNF202, ZNF205, ZNF207, ZNF208, ZNF211, ZNF212, ZNF213, ZNF215, ZNF217, ZNF219, ZNF22, ZNF221, ZNF222, ZNF223, ZNF225, ZNF226, ZNF227, ZNF23, ZNF230, ZNF233, ZNF234, ZNF235, ZNF236, ZNF24, ZNF248, ZNF25, ZNF250, ZNF253, ZNF254, ZNF256, ZNF257, ZNF26, ZNF260, ZNF263, ZNF264, ZNF267, ZNF268, ZNF273, ZNF274, ZNF275, ZNF276, ZNF277, ZNF28, ZNF280C, ZNF280D, ZNF281, ZNF282, ZNF283, ZNF284, ZNF285, ZNF286A, ZNF287, ZNF292, ZNF3, ZNF30, ZNF300, ZNF302, ZNF304, ZNF316, ZNF317, ZNF318, ZNF319, ZNF32, ZNF320, ZNF322, ZNF324, ZNF326, ZNF329, ZNF331, ZNF333, ZNF334, ZNF335, ZNF33A, ZNF33B, ZNF343, ZNF345, ZNF347, ZNF35, ZNF350, ZNF354A, ZNF354B, ZNF354C, ZNF358, ZNF362, ZNF365, ZNF366, ZNF367, ZNF37A, ZNF382, ZNF383, ZNF384, ZNF385A, ZNF385B, ZNF385D, ZNF391, ZNF394, ZNF395, ZNF396, ZNF397, ZNF398, ZNF404, ZNF407, ZNF41, ZNF415, ZNF416, ZNF417, ZNF418, ZNF419, ZNF420, ZNF423, ZNF426, ZNF428, ZNF429, ZNF43, ZNF430, ZNF431, ZNF432, ZNF433, ZNF436, ZNF439, ZNF44, ZNF440, ZNF441, ZNF442, ZNF443, ZNF444, ZNF445, ZNF446, ZNF449, ZNF45, ZNF451, ZNF454, ZNF460, ZNF461, ZNF462, ZNF468, ZNF469, ZNF470, ZNF471, ZNF473, ZNF48, ZNF480, ZNF483, ZNF484, ZNF485, ZNF486, ZNF487, ZNF490, ZNF491, ZNF492, ZNF493, ZNF501, ZNF502, ZNF503, ZNF506, ZNF507, ZNF510, ZNF511, ZNF512, ZNF512B, ZNF513, ZNF516, ZNF517, ZNF518A, ZNF518B, ZNF519, ZNF521, ZNF525, ZNF527, ZNF528, ZNF529, ZNF530, ZNF532, ZNF536, ZNF540, ZNF543, ZNF544, ZNF546, ZNF547, ZNF548, ZNF549, ZNF550, ZNF552, ZNF555, ZNF557, ZNF558, ZNF559, ZNF561, ZNF562, ZNF565, ZNF566, ZNF567, ZNF568, ZNF569, ZNF57, ZNF570, ZNF571, ZNF572, ZNF573, ZNF576, ZNF577, ZNF578, ZNF579, ZNF580, ZNF582, ZNF583, ZNF584, ZNF585A, ZNF585B, ZNF587, ZNF589, ZNF592, ZNF594, ZNF596, ZNF597, ZNF598, ZNF599, ZNF605, ZNF606, ZNF607, ZNF608, ZNF609, ZNF611, ZNF613, ZNF614, ZNF615, ZNF616, ZNF618, ZNF619, ZNF620, ZNF622, ZNF623, ZNF624, ZNF626, ZNF627, ZNF629, ZNF638, ZNF639, ZNF641, ZNF644, ZNF646, ZNF649, ZNF652, ZNF654, ZNF655, ZNF660, ZNF662, ZNF664, ZNF665, ZNF667, ZNF669, ZNF671, ZNF672, ZNF674, ZNF675, ZNF676, ZNF678, ZNF680, ZNF681, ZNF682, ZNF684, ZNF687, ZNF688, ZNF689, ZNF69, ZNF692, ZNF696, ZNF697, ZNF699, ZNF7, ZNF700, ZNF701, ZNF703, ZNF704, ZNF706, ZNF708, ZNF71, ZNF710, ZNF711, ZNF717, ZNF718, ZNF721, ZNF727, ZNF730, ZNF732, ZNF737, ZNF738, ZNF74, ZNF740, ZNF746, ZNF747, ZNF749, ZNF75A, ZNF75D, ZNF76, ZNF761, ZNF765, ZNF766, ZNF768, ZNF770, ZNF771, ZNF772, ZNF773, ZNF774, ZNF776, ZNF777, ZNF778, ZNF780A, ZNF780B, ZNF782, ZNF786, ZNF787, ZNF789, ZNF790, ZNF791, ZNF792, ZNF793, ZNF799, ZNF800, ZNF804A, ZNF804B, ZNF805, ZNF808, ZNF81, ZNF813, ZNF814, ZNF816, ZNF821, ZNF823, ZNF827, ZNF829, ZNF83, ZNF830, ZNF831, ZNF835, ZNF836, ZNF839, ZNF84, ZNF841, ZNF844, ZNF845, ZNF846, ZNF85, ZNF853, ZNF875, ZNF879, ZNF880, ZNF91, ZNF92, ZNF93, ZNF98, ZNFX1, ZRSR2, ZSCAN12, ZSCAN18, ZSCAN2, ZSCAN20, ZSCAN23, ZSCAN29, ZSCAN30, ZUP1, ZXDA, ZXDB, ZXDC, ZZZ3

Column: aau4139_Table_S1.xlsx-Sheet1-Unnamed_4
Caption: Table S1
Genes (945): AAR2, AASS, ABCF2, ABHD17B, ACADVL, ACBD6, ACIN1, ACO2, ACSBG1, ACSL4, ACTR1A, ADAM11, ADAM22, ADAM28, ADGRA2, ADIPOR2, ADNP, ADRB1, ADRM1, ADSS2, AGAP2, AGPAT4, AGPS, AHNAK, AK2, AKAP11, AKAP8L, ALS2, AMPH, ANK1, ANK3, ANKIB1, ANKRD24, ANKRD44, ANKS1A, ANLN, ANTKMT, AP1G2, AP2B1, AP2S1, APBA2, AQR, ARF3, ARF5, ARFGEF1, ARHGAP21, ARHGAP31, ARHGAP33, ARHGAP44, ARHGAP5, ARHGEF17, ARID4B, ARL8B, ARRDC3, ARSF, ARX, ASB1, ATG16L1, ATN1, ATOSA, ATP11B, ATP13A4, ATP1A2, ATP1B2, ATP2B4, ATP6V1H, ATP8B1, ATRAID, ATRNL1, ATXN2L, BAD, BAZ1B, BAZ2A, BBX, BCAP29, BCAR1, BCAS1, BCAT1, BCLAF1, BIRC3, BLTP2, BMAL2, BOD1L1, BRCA1, BRD9, BTAF1, BTBD1, BTG1, BTN3A1, BUD31, C2CD5, CAB39, CACNA1G, CACNA1I, CACNG3, CAD, CADPS2, CALCOCO1, CAMK2B, CAMKK1, CAMTA2, CAPZA1, CARMIL1, CBFA2T2, CBX4, CBX5, CCDC124, CCDC28A, CCDC47, CCDC88C, CCND3, CCNT2, CCT6A, CD44, CD74, CD9, CD99, CDC27, CDC34, CDC42, CDC5L, CDC73, CDH1, CDH10, CDH3, CDH7, CDIP1, CDK13, CDK14, CDK16, CDK5RAP1, CDKL5, CDKN2AIP, CELF2, CELSR3, CEP170, CEP170B, CEP68, CFAP20, CHDH, CHMP5, CHRM2, CIAPIN1, CIC, CIRBP, CLDND1, CLEC16A, CLK1, CLPTM1L, CMTR2, CNDP2, CNOT2, CNTN1, COA1, COASY, COBLL1, COL11A1, COL24A1, COL9A2, CPOX, CPSF6, CRAMP1, CREBBP, CRELD1, CREM, CRMP1, CROCC, CRY1, CS, CSDE1, CSNK2A2, CST3, CTDSPL2, CTNNA1, CTSA, CTTN, CUL1, CUL3, CX3CL1, CYFIP2, CYP26B1, CYTH3, DAZAP1, DBNDD1, DCBLD2, DCN, DCUN1D1, DDHD2, DDX17, DDX39A, DDX3Y, DESI1, DHX33, DIS3, DKK3, DLGAP3, DNAAF9, DNAJA1, DNAJC13, DNAJC17, DNM1L, DOCK7, DPM1, DPP8, DPYSL2, DSP, DUSP6, DYRK2, EBF3, ECT2, EDC4, EIF2AK2, EIF3B, EIF4B, EIF4E, EIF5, ELAVL1, ELF2, ELMO2, ELOA, ELOB, ELOVL5, ELP1, ENPP4, ENTPD2, EPB41L1, EPB41L3, EPS15, ERBB3, ERCC1, ERGIC2, ERH, ERP44, ERV3-1, ESF1, ETNK2, ETV1, EVI5, EXOC1, EXTL3, FAIM2, FAM13B, FAM168A, FASTKD3, FBXL3, FBXO42, FBXW11, FCGR2A, FDFT1, FEM1A, FER, FERMT2, FERRY3, FGFR1, FGFR1OP2, FGFR2, FGFR3, FHAD1, FHL1, FKBP4, FKBP5, FLT4, FNIP2, FOS, FOSL2, FOXC1, FOXF2, FOXJ2, FOXN3, FOXRED2, FRYL, FUCA2, FYN, FZD3, G2E3, GAB2, GABRA1, GABRA3, GADD45B, GANAB, GAS7, GCLC, GCLM, GGCT, GINS1, GLP2R, GLRX3, GLT8D1, GMNN, GNA11, GNA13, GNAI3, GNAO1, GNB5, GOPC, GPCPD1, GPR26, GPR88, GRAMD1B, GRWD1, GSK3A, GUCY1B1, H2AC6, HARS1, HDAC4, HDAC9, HDDC2, HDGF, HEATR5B, HEATR6, HEBP1, HECTD1, HECW1, HERC1, HERPUD1, HIF3A, HIGD2A, HIPK3, HIVEP2, HLCS, HMG20B, HMGXB4, HNRNPL, HOMER3, HR, HS3ST1, HS6ST1, HSD17B6, HYAL2, IARS2, IBTK, ICA1, ICMT, ID1, IFI35, IFI44L, IFNGR1, IFRD1, IGBP1, IGF1, IGSF11, IGSF9B, IKZF2, IL10RA, IL34, IMP4, ING3, INTS12, INTS7, IPO5, IRAK3, ITFG1, ITGA4, ITGAL, ITM2A, ITPK1, IWS1, JADE1, JADE2, JAKMIP2, JMJD4, JMJD6, KAT6A, KCNC2, KCNF1, KCNIP3, KCNMA1, KCTD17, KCTD9, KDM1A, KDM2A, KDM5A, KDM7A, KEAP1, KHSRP, KLF12, KMT2A, KMT2C, KMT2E, KMT5B, KPNA6, KRIT1, KYAT1, LAP3, LAS1L, LASP1, LAT2, LDHB, LHX6, LIG3, LIMCH1, LIN7C, LMO3, LOC122539214, LPAR5, LRATD1, LRP6, LRRC7, LTAP1, LUC7L, LYPLA2, LYRM1, LYZ, LZTS1, LZTS3, M6PR, MACIR, MACROH2A1, MAD1L1, MAN2A1, MAOB, MAP2, MAP2K3, MAP3K10, MAP3K9, MAP4, MAP4K3, MAPK3, MAPK8IP2, MARK3, MARK4, MAST4, MATR3, MBD3, MCM2, MCM5, MCUB, MDH1, MECOM, MEF2A, MEF2C, MFAP3, MGAT4A, MGMT, MGP, MICU1, MNAT1, MOV10, MPPED2, MRPL43, MRPL55, MRPS18A, MRPS24, MRPS34, MRPS35, MSMO1, MTA3, MTFR1L, MTHFD2, MTMR12, MTMR9, MTREX, MVP, MXD1, MYCBP2, MYEF2, MYH7B, MYO16, MYO9A, N4BP2, N4BP3, NADK, NAPA, NCAPD2, NCBP1, NCBP3, NCKAP1, NDC1, NDUFA11, NDUFAB1, NDUFAF7, NEDD4L, NEK6, NENF, NEO1, NEUROD1, NEUROD6, NFE2L1, NFIC, NFIL3, NFIX, NFYA, NIP7, NISCH, NNAT, NOL4, NOP58, NOS1, NOTCH3, NRIP2, NSF, NTN4, NUAK1, NUB1, NUBP2, NUCKS1, NUDCD3, NUMB, NUP160, NXPH1, OAS2, OBSL1, OGFR, ONECUT2, OPN3, OSBPL6, OXCT1, P2RX7, PACS2, PACSIN1, PAF1, PALB2, PAPLN, PAPOLA, PAPOLG, PARD6A, PARD6B, PAX6, PAX7, PCDH10, PCDH11X, PCDH15, PCGF6, PCM1, PCNX1, PCSK1N, PDCD2, PDK2, PDK4, PER3, PFDN4, PFN2, PHF20, PHF21A, PHF21B, PHF23, PHF3, PHKA2, PHLDB1, PHLPP1, PHLPP2, PHTF2, PITHD1, PKM, PKP2, PLEKHB1, PLEKHH1, PLEKHO1, PLPPR3, PLPPR4, PLXNA2, PLXNB3, PLXND1, PMP2, PNISR, PNMA8B, PNN, PNPLA6, PNPO, POFUT1, POLD3, POLDIP2, POLR2C, POLR2J, POLR3B, POLR3E, POLR3H, POLRMT, POMGNT1, PPM1A, PPP1R12A, PPP1R12B, PPP1R15A, PPP1R16B, PPP1R37, PPP1R3C, PPP2R2C, PPP2R3A, PPP4R4, PPP5C, PQBP1, PRCC, PRDM1, PRDX6, PRELID3B, PRKAA1, PRKCH, PROM1, PRR12, PSD, PSMA6, PSMB1, PSMC4, PSMD7, PTGS2, PTHLH, PTK2, PTPN23, PTPRC, PTPRU, PUM2, PUM3, PYGM, QSER1, R3HDM1, RAB10, RAB21, RAB27B, RABAC1, RABEP1, RAD50, RALBP1, RANBP3, RANBP9, RAPGEF2, RARB, RASAL2, RASD1, RASGRF1, RASGRP2, RBFOX2, RBM22, RBM41, RBM5, RBM6, RBM7, RC3H2, RECQL, REEP1, REEP2, RETSAT, REV3L, REX1BD, REXO5, RFC1, RFFL, RFX3, RGS11, RGS4, RHBDD2, RHOBTB2, RIC1, RIMS1, RIOK2, RIPOR1, RLF, RNASET2, RNF10, RNF126, ROCK1, ROGDI, RPAP3, RPL24, RPL7L1, RPS20, RPS6KA2, RPS6KA3, RRAGD, RRM2B, RSBN1, RSF1, RSPO2, RTKN, RTRAF, RUFY3, S100PBP, SAMD4A, SAMD9, SAMTOR, SART3, SBNO2, SCAMP1, SCMH1, SCN1A, SCPEP1, SEC62, SEC63, SEH1L, SEL1L, SEMA3A, SEMA3G, SERINC3, SERPINB1, SERPINE2, SEZ6, SF3B2, SFSWAP, SFXN3, SHOC2, SKIL, SLC12A2, SLC1A2, SLC25A12, SLC25A5, SLC2A3, SLC30A9, SLC32A1, SLC38A5, SLC39A9, SLC4A7, SLC6A15, SLC6A7, SLC7A11, SLC7A14, SLC9A1, SLK, SMAD7, SMARCA2, SMARCD1, SMN1, SMOX, SMU1, SNAP91, SNRNP40, SNRPD3, SNW1, SNX1, SNX10, SNX11, SNX13, SOAT1, SOX10, SOX6, SOX8, SP100, SPA17, SPAG6, SPAG9, SPAST, SPEN, SPG11, SPHK2, SPIRE1, SPTB, SRCAP, SREBF1, SRI, SRP54, SRRT, SRSF7, SSR1, ST6GALNAC1, ST8SIA5, STARD3NL, STAT2, STAU2, STEEP1, STK24, STT3B, STYK1, SUCO, SUGP2, SYDE2, SYN1, SYNE2, SYNJ2, SYPL1, SYT1, SYT7, SZRD1, TAC1, TATDN1, TCF25, TCF3, TCOF1, TENM1, TENT4A, TFDP2, TGFBR1, THAP10, THRAP3, THSD7A, TIMCC, TIMM17A, TINF2, TIPARP, TLL1, TMBIM6, TMED2, TMED7, TMEM101, TMEM132A, TMEM187, TMEM67, TMEM98, TMSB10, TNFAIP3, TNFRSF1B, TNIK, TNPO1, TNRC6B, TOMM34, TP53BP1, TPR, TRAM1, TRAPPC3, TRAPPC5, TRIB2, TRIM25, TRIM68, TRIP11, TRNT1, TSG101, TSPAN12, TSPAN17, TSPAN6, TSPOAP1, TSR2, TSR3, TTC19, TTC28, TTC7B, TTC9, TXLNA, TXLNG, TXNL4B, TYRO3, U2AF2, UBA6, UBE2D1, UBE2W, UBE3C, UBR7, UCHL5, UFD1, UFL1, UPF1, URI1, USP13, USP28, USP33, USP36, USP9Y, VAMP3, VASH1, VEGFA, VEZT, VHL, VIM, VMP1, VN1R1, VPS13D, VPS26A, VPS35, VPS41, VPS50, WAC, WAPL, WASL, WDFY1, WDFY4, WDR13, WDR3, WDR37, WDR47, WNK2, WNT16, WRNIP1, WWC3, XIAP, XK, XPO1, XRCC5, XRN1, YAF2, YBX1, YBX3, YIPF1, YKT6, YY1, ZBTB11, ZC2HC1A, ZC3H11A, ZC3H15, ZDHHC11B, ZDHHC17, ZDHHC6, ZEB2, ZFAT, ZFHX4, ZFP36L1, ZFP37, ZFR, ZFX, ZIC1, ZIK1, ZKSCAN1, ZKSCAN2, ZMPSTE24, ZMYND11, ZNF112, ZNF14, ZNF175, ZNF177, ZNF184, ZNF189, ZNF195, ZNF200, ZNF207, ZNF208, ZNF221, ZNF253, ZNF256, ZNF263, ZNF264, ZNF268, ZNF275, ZNF280D, ZNF317, ZNF365, ZNF37A, ZNF385D, ZNF416, ZNF419, ZNF423, ZNF426, ZNF439, ZNF45, ZNF506, ZNF510, ZNF559, ZNF561, ZNF577, ZNF582, ZNF587B, ZNF596, ZNF609, ZNF638, ZNF639, ZNF641, ZNF671, ZNF676, ZNF688, ZNF721, ZNF724, ZNF737, ZNF761, ZNF768, ZNF808, ZNF816, ZNF92, ZNF98, ZRANB1, ZXDA, ZZZ3
